Paper: PMC11189439
Source: Rummagene, which extracts columns of genes from supplementary tables. Genes are given as human symbols even where the study used another organism, and not in the table's order.

Column: 41467_2024_49495_MOESM4_ESM.xlsx-Figure_5-Unnamed_4
Genes (15): MMP9, CXCL10, CXCL9, HSP90B1, APOE, IL10, SIGLEC1, LGALS9, NECTIN2, GSTP1, CD86, HBEGF, CD48, MIF, ARF1

Column: 41467_2024_49495_MOESM4_ESM.xlsx-Figure_5-Unnamed_5
Genes (12): CD44, HAVCR2, LDLR, CD244, CXCR3, SPN, PTPRC, HMMR, CTLA4, FAS, SORL1, TIGIT

Column: 41467_2024_49495_MOESM4_ESM.xlsx-Figure_S3-Unnamed_3
Genes (26): S100A9, IDO1, CLEC4C, CD163, CD14, IRF7, LYZ, LAMP3, CST3, CD86, S100A8, CLEC4A, CLEC10A, CD1C, XCR1, C1QA, FCN1, CCL19, APOE, CLEC9A, IL1B, GPNMB, IRF8, TCF4, C1QB, CD68
